Paper: PMC10709539
Source: Rummagene, which extracts columns of genes from supplementary tables. Genes are given as human symbols even where the study used another organism, and not in the table's order.

Column: goad071_supplementary_data.docx-0-Cluster_1
Caption: healthy controls. Cluster #1 demonstrated high expressions of LEF1, SELL, TCF7, CCR7, and ITGA6 (**Supplementary Table 1**)  Click here for additional data file
Genes (5): CCR7, ITGA6, SELL, TCF7, LEF1

Column: goad071_supplementary_data.docx-2-Cluster_3
Caption: healthy controls. Cluster #1 demonstrated high expressions of LEF1, SELL, TCF7, CCR7, and ITGA6 (**Supplementary Table 1**)  Click here for additional data file
Genes (5): CXCR4, ICOS, PDCD1, IL21, CXCL13
